Source: Rummagene, which extracts columns of genes from supplementary tables. Genes are given as human symbols even where the study used another organism, and not in the table's order.

Genes (52): AICDA, APOE, BIRC3, BTLA, C1QA, C1QB, CCL22, CCR7, CD14, CD163, CD19, CD1A, CD1C, CD1E, CD200, CLEC10A, CLEC4C, CLEC9A, CX3CR1, CXCR5, FCER1A, FCER2, FCN1, FOXP3, FSCN1, GCSAM, GZMK, IFIT1, IFIT3, IL2RA, IL3RA, JUNB, KLRD1, KLRF1, LAMP3, LEF1, LILRA4, MEF2B, MKI67, MZB1, PDCD1, RGS13, S100A8, S100A9, SDC1, SELL, TCF4, TCF7, TCL1A, TOP2A, VCAN, XCR1
Column: JCMM-28-e70137-s002.xlsx-Table_S2-Supplementary_Table_S2_Marker_genes_for_different_cell_types

Genes (874): ABCB9, ABRACL, ACE, ACOT13, ACTR10, ACTR1A, ACTR1B, ADAM10, ADI1, AGA, AGER, AIFM1, AK2, AK3, AKR1A1, AKT1, AKT2, AKT3, ALG14, ALG5, ANAPC1, ANAPC11, AP1B1, AP1G1, AP1M1, AP1M2, AP1S1, AP1S2, AP1S3, AP2A1, AP2A2, AP2B1, AP2M1, AP2S1, APAF1, APOBEC3G, APRT, AQP3, ARF1, ARF4, ARFGAP3, ARL5A, ASB3, ASNS, ATM, ATOX1, ATP1B3, ATP5IF1, ATP5MC1, ATP5ME, ATP5MF, ATP5MG, ATP5PB, ATP5PF, ATP5PO, ATP6AP2, ATP6V1D, AURKA, AXL, AZI2, B2M, BACC1, BACH1, BAD, BATF, BATF2, BATF3, BAX, BBIP1, BCAP31, BCL2, BCL2L1, BET1, BID, BIRC2, BIRC3, BOLA2, BOLA3, BST2, BTLA, BUB1, BUD23, C1GALT1C1, C1orf50, C21orf91, C8orf76, CALML4, CALR, CAMK4, CANX, CAPN1, CAPN2, CAPZA1, CAPZA2, CAPZA3, CAPZB, CARHSP1, CASP10, CASP3, CASP6, CASP7, CASP8, CASP9, CAV1, CCDC117, CCDC167, CCDC32, CCDC59, CCL18, CCL19, CCL2, CCL3, CCL4, CCL5, CCNB1, CCNC, CCND1, CCND2, CCR2, CCR7, CD200, CD207, CD209, CD27, CD274, CD36, CD38, CD3E, CD40, CD40LG, CD47, CD58, CD69, CD74, CD80, CD86, CDC16, CDKN2D, CDKN3, CEBPB, CENPE, CENPN, CENPW, CERK, CFLAR, CHAC2, CHCHD1, CHCHD2, CHMP6, CHP1, CHP2, CHUK, CISD2, CITED2, CKLF, CKS2, CLDND1, CLEC4A, CLEC4M, CLPTM1, CLPTM1L, CLTA, CLTC, CMC2, CNIH1, CNIH4, CNPY2, COA1, COMMD1, COMMD3, COMMD4, COPB1, COX16, COX17, COX5A, COX5B, COX6A1, COX6C, COX7A2, COX7A2L, COX7B, COX8A, COXFA4, CRELD2, CREM, CRLS1, CSF2, CSF2RB, CTCFL, CTLA4, CTSD, CTSE, CTSF, CTSL, CTSS, CTSV, CXCL10, CXCL11, CXCL16, CXCL9, CYBA, CYBB, CYC1, CYCS, CYP20A1, DAD1, DCSTAMP, DCTN1, DCTN2, DCTN3, DCTN4, DCTN5, DCTN6, DDOST, DEF8, DEK, DERA, DERL2, DFFA, DFFB, DHRS2, DNAJB11, DNAJB9, DNAJC3, DNM2, DPM3, DRAP1, DSTN, DUSP23, DUSP5, DYNC1H1, DYNC1I1, DYNC1I2, DYNC1LI1, DYNC1LI2, DYNLL1, DYNLL2, E2F1, EAF2, EBAG9, EBI3, EBNA1BP2, EBPL, EDEM2, EED, EEF1B2, EEF1E1, EIF1AX, EIF4A1, ELL2, ELOB, ELOC, EMC3, EMC4, EMC6, EMC7, ENDOD1, ENDOG, ENSA, ENTPD1, ENY2, EOMES, ERAP1, ERAP2, ERLEC1, ETF1, EVI2A, EXOG, EZH2, F2RL1, FABP5, FADD, FAM193B, FAS, FASLG, FBXW7, FCER1G, FCGR1A, FCGR2B, FEN1, FIS1, FKBP11, FKBP1A, FLT3, FOXM1, GAS6, GATA1, GCSH, GFPT1, GGH, GINS2, GLMP, GLRX, GLRX2, GLRX5, GMFG, GMNN, GNLY, GPX1, GSTO1, GSTP1, GTF2A1, GTF2A2, GTPBP8, GUK1, GZMA, GZMB, GZMM, H1-2, H1-4, H1-5, H2AC12, H2AC13, H2AC14, H2AC17, H2AC18, H2AC19, H2AC20, H2AC21, H2AC25, H2AC4, H2AC7, H2AC8, H2AJ, H2AZ1, H2BC11, H2BC12, H2BC14, H2BC17, H2BC3, H2BC9, H3C1, H3C11, H3C13, H3C14, H3C15, H3C2, H3C3, H3C4, H3C7, H3C8, H4C1, H4C11, H4C12, H4C13, H4C14, H4C15, H4C16, H4C2, H4C3, H4C5, H4C6, H4C8, H4C9, HAVCR2, HAX1, HEBP2, HERPUD1, HFE, HIBCH, HIGD1A, HLA-A, HLA-B, HLA-C, HLA-DMA, HLA-DMB, HLA-DOA, HLA-DOB, HLA-DPA1, HLA-DPB1, HLA-DQA1, HLA-DQA2, HLA-DQB1, HLA-DQB2, HLA-DRA, HLA-DRB1, HLA-DRB3, HLA-DRB4, HLA-DRB5, HLA-E, HLA-F, HLA-G, HM13, HMGB1, HMGB2, HMGN3, HSH2D, HSP90B1, HSPA13, HSPD1, ICAM1, ICOS, IDO1, IFI27L1, IFI27L2, IFI30, IFNAR2, IFNG, IFT20, IGLL1, IKBKB, IKBKG, IL10, IL1A, IL1B, IL1R1, IL1RAP, IL2RA, IL2RB, IL2RG, IL3, IL3RA, IL4, IL4I1, IL6, IMP4, INTS13, IRAK1, IRAK2, IRAK3, IRAK4, IRF4, ISG20, ITGAE, ITGAV, ITGB5, ITM2C, JCHAIN, JTB, KDELR1, KDELR2, KIF11, KIF15, KIF18A, KIF22, KIF26A, KIF2A, KIF2B, KIF2C, KIF3A, KIF3B, KIF3C, KIF4A, KIF4B, KIF5A, KIFAP3, KLC1, KLC2, KLHL14, KLHL5, KRTCAP2, LAG3, LAMP1, LARP1B, LAYN, LDHA, LGALS1, LGALS3, LGALS9, LGMN, LILRB1, LILRB2, LNPEP, LRR1, LSM3, LSM5, LTAP1, LYN, MAGEH1, MAN1A1, MANEA, MANF, MAP3K14, MARCHF1, MBNL2, MCEE, MCM2, MCM3, MCM4, MCM5, MCM6, MCTS1, MCUR1, MGAT2, MGAT4A, MGST2, MIF, MIX23, MKI67, MMADHC, MND1, MORF4L2, MPC1, MPC2, MR1, MRPL14, MRPL18, MRPL22, MRPL23, MRPL27, MRPL32, MRPL36, MRPL37, MRPL41, MRPL45, MRPL48, MRPL51, MRPL53, MRPL58, MRPS15, MRPS17, MRPS24, MRPS28, MRPS31, MRPS33, MTDH, MTX2, MYBL2, MYD88, MYDGF, MYL6, MZT1, NAA38, NCBP2, NCF1, NCF2, NCF4, NDFIP2, NDUFA1, NDUFA11, NDUFA13, NDUFA2, NDUFA7, NDUFA9, NDUFAB1, NDUFAF2, NDUFB10, NDUFB11, NDUFB2, NDUFB3, NDUFB4, NDUFB6, NDUFB7, NDUFB8, NDUFB9, NDUFC1, NDUFS5, NDUFS8, NDUFV2, NET1, NFKB1, NFKBIA, NGF, NHP2, NKG7, NME1, NOP10, NOPCHAP1, NPM3, NSMCE2, NSMCE4A, NTAN1, NTRK1, NUCB2, NUDT5, NXT2, OAZ1, OSBPL1A, OSTC, P4HB, PARK7, PARPBP, PCLAF, PCNA, PDCD1, PDCD1LG2, PDIA3, PDIA4, PDIA6, PEBP1, PERP, PGAM1, PHPT1, PIGF, PIGM, PIK3CA, PIK3CB, PIK3CD, PIK3CG, PIK3R1, PIK3R2, PIK3R3, PIK3R5, PIM2, PKHD1L1, PLAAT2, PLK1, POLR2F, POLR2H, POMP, POP5, PPA1, PPIAL4A, PPIB, PPP3CA, PPP3CB, PPP3CC, PPP3R1, PPP3R2, PRDM1, PRDX1, PRDX3, PRDX4, PRDX5, PREB, PRF1, PRKACA, PRKACB, PRKACG, PRKAG1, PRKAR1A, PRKAR1B, PRKAR2A, PRKAR2B, PRKX, PRTN3, PSAT1, PSEN1, PSMA1, PSMA2, PSMA3, PSMA4, PSMA5, PSMA6, PSMA7, PSMA8, PSMB1, PSMB10, PSMB11, PSMB2, PSMB3, PSMB4, PSMB5, PSMB6, PSMB7, PSMB8, PSMB9, PSMC1, PSMC2, PSMC3, PSMC4, PSMC5, PSMC6, PSMD1, PSMD10, PSMD11, PSMD12, PSMD13, PSMD14, PSMD2, PSMD3, PSMD4, PSMD5, PSMD6, PSMD7, PSMD8, PSMD9, PSME1, PSME2, PSME3, PSME4, PSMF1, PTS, PTTG1, PTTG2, PYCARD, RAB5IF, RAB7A, RABAC1, RACGAP1, RAN, RANBP1, RBIS, RBPJ, RBX1, RELA, RELB, RHEB, RILP, RIPK1, ROMO1, RPA3, RPL23A, RPL24, RPL26L1, RPL27A, RPL34, RPL6, RPLP0, RPN1, RPN2, RPS21, RPS27L, RPS6KB2, RRAGD, SAR1B, SAT1, SCFD1, SCO2, SDF2L1, SEC11A, SEC11C, SEC13, SEC22B, SEC23A, SEC24A, SEC24B, SEC24C, SEC24D, SEC31A, SEC61B, SEC61G, SELENOK, SELENOS, SERF2, SF3B5, SF3B6, SFT2D1, SGK1, SH3GL2, SIVA1, SLAMF7, SLC11A1, SLC25A3, SLC25A39, SLC25A4, SLC33A1, SLC35B1, SLC39A8, SLC44A1, SLIRP, SNAP23, SNRPA1, SNRPD2, SNRPE, SNRPF, SNRPG, SOCS1, SOCS2, SOCS3, SPCS1, SPCS2, SPCS3, SPI1, SPTBN2, SRGN, SRP14, SRP19, SRP54, SRPRB, SSR1, SSR3, SSR4, STOML2, STT3A, STT3B, SUB1, SUCLG1, TAP1, TAP2, TAPBP, TAPBPL, TDG, TENT5C, TEX30, TFDP1, TGFB1, TGFBR2, TIGIT, TIMD4, TIMM23, TIMM8B, TMA7, TMCO1, TMED2, TMED7, TMEM141, TMEM147, TMEM14B, TMEM165, TMEM167A, TMEM176A, TMEM176B, TMEM179B, TMEM208, TMEM234, TMEM256, TMEM258, TMSB10, TNF, TNFRSF10A, TNFRSF10B, TNFRSF10C, TNFRSF10D, TNFRSF17, TNFRSF18, TNFRSF1A, TNFRSF4, TNFRSF9, TNFSF10, TOMM5, TOMM6, TOP2A, TP53, TP53INP1, TPRKB, TPST2, TRABD, TRADD, TRAF2, TRAF6, TRAM1, TRAPPC2L, TREM2, TRIB1, TRMT112, TRPM2, TSLIG1, TST, TUBA1B, TVP23B, TXN, TXNDC11, TXNDC12, TXNDC17, TXNDC5, TYMS, UAP1, UBA5, UBD, UBE2E1, UBE2G1, UBE2J1, UBE2T, UBL5, UNC50, UQCC2, UQCRB, UQCRFS1, UQCRH, UQCRHL, UQCRQ, VAMP3, VAMP8, VBP1, VDAC3, VEGFA, WARS1, WIPI1, XBP1, XIAP, XRCC6, YIF1B, YIPF6, YWHAB, YWHAE, YWHAH, YWHAZ, ZBTB46, ZC3HAV1L, ZNF593, ZNG1F, ZNHIT1, ZWINT
Column: JCMM-28-e70137-s002.xlsx-Table_S3-Supplementary_Table_S3_Gene_sets_of_functional_modules_for_different_cell_types

Paper: PMC11467730
